Paper: PMC6180664
Source: Rummagene, which extracts columns of genes from supplementary tables. Genes are given as human symbols even where the study used another organism, and not in the table's order.

Column: 40104_2018_288_MOESM3_ESM.xlsx-Additional_file_3-Unnamed_5; 40104_2018_288_MOESM5_ESM.xlsx-Additional_file_5-Unnamed_1
Caption: analysis was performed. As a result, a total of 916 negative (see Additional file **3**)  Negatively co-expressed trans-target genes predicted to be regulated by differentially expressed lncRNAs identified in porcine granulosa cells exposed to TCDD for 3, 12 and 24 h. (XLSX 78 kb)
Genes (230): AHR PPP1R18 HECA VEZT NCK1 IRS1 NCBP3 FNBP1L AFDN PTGS1 MYLK TNRC6B RGS3 DTX4 GPR39 SORD ENTPD7 SOCS2 KLHL42 TSPAN9 SOCS5 PTPRJ FAM76A KLHL24 CLDN1 PTX3 RELL1 STK17B SASH1 TGFB3 EPHB4 RAB11FIP1 ROR2 FAM13C KLF7 SLC18B1 FOXP1 UGP2 DPP4 URGCP ST3GAL1 IL7 STAC MASP1 PUS1 IL1R2 DUSP1 RBFA C5AR2 MGAT4A PLPP3 DNAJC18 HGF MLH3 WSB1 GAN CREBZF KNOP1 NR1H4 TRIM9 GPRIN3 USP6NL ELL2 SSH1 DUSP7 OSBPL7 TGFBI STC1 COL6A3 GUCY1A1 IFIT5 ARHGEF2 CUL1 TNFRSF1A PTGER2 SLC25A28 TES JADE1 PNMA1 DCLRE1B FGF5 METTL14 PLK1 ABCC1 SRSF5 PFKFB3 THBS3 FHIP2B AEBP2 DZIP1L TOE1 USP45 TRIM35 PI4KB FIBIN SC5D UAP1 FBXO42 SLC41A1 MORC3 TRIM47 DYRK2 CDK5RAP1 BDKRB2 FBXL5 CCBE1 PGM2L1 VEGFC NIBAN1 BLOC1S2 SLC29A1 PDE4B LMO2 CNKSR3 BMAL1 SLC45A3 TLR3 ORC5 IL1R1 ETV6 JAG1 CMKLR2 OSBPL6 ACKR4 LIMK2 NUAK1 GPX3 CHST2 FAP ZNF385D DUSP4 TPRG1 GASK1B SORBS1 LRRK2 ARID1B ZNF770 F5 RGS20 GATAD2B GCNT1 IRF2 MMP3 MED11 CD24 FHL1 EPHA2 HMOX2 ITGA5 LYPD5 NUDT4 PNP ARID3A DCHS2 TRIM4 DNAJB5 HELB ITGB8 SLC25A37 NR4A1 OSMR WTAP EVA1A PHF1 TBX15 NOAZFP HDC ID1 STOM FGD4 PMAIP1 PRDM15 GPRC5A RASSF2 DLGAP4 NADK2 TRAF5 BHLHE40 TNFSF11 TFPI CHN2 NPAT MTSS2 KLC2 S1PR2 WIPF1 LRATD2 FLRT2 CACNA2D2 TRIM8 GGNBP2 ARHGAP32 SMAD9 ST6GAL1 EFNB2 PECAM1 TSHZ3 ERN1 ACACB PTGFR HMOX1 MYOM1 SACK1B TAB1 PCSK1 TMEM186 ADAM8 ZBED2 GALNT15 NPSR1 PDP1 CNR1 POLR1G RRP8 VSIG10L LRRC8E NECTIN3 SLC35E4 ELMO2 ZEB2 PPP1R3B LVRN CLK2 PARP8 EZH2 ZNF667 RIN1 GINS4 VLDLR ARSJ

Column: 40104_2018_288_MOESM2_ESM.xlsx-Additional_file_2-Unnamed_1
Caption: to TCDD. In silico analysis produced 10 cis-target genes for DELs (see Additional file **2**)  Cis-target genes predicted to be regulated by differentially expressed lncRNAs in porcine granulosa cells exposed to TCDD for 3, 12 and 24 h. (XLSX 50 kb)
Genes (7): TGFBI MAFF NHS CDADC1 TTYH2 GALNT5 TMEM184B

Column: 40104_2018_288_MOESM6_ESM.xlsx-Additional_file_6-Unnamed_1; 40104_2018_288_MOESM4_ESM.xlsx-Additional_file_4-Unnamed_5
Caption: their target genes, the co-expression analysis was performed. As a result, a total of 91**6**  Functional enrichment analysis of the positively co-expresed trans-target genes predicted to be regulated by differentially expressed lncRNAs identified in porcine granulosa cells exposed to TCDD for 3, 12 and 24 h. (XLSX 36 kb)
Genes (239): C1orf198 ACKR4 GPR143 ZNF585B BACH1 RUSC2 SEMA7A KLF9 DTX4 DDX3X MMP25 SCAND1 PHF1 SSH1 SH3BGRL TMEM248 STC1 IL1R2 CHN2 PPAN EGR1 TGFBI PNP ARAP1 PDE5A ABCC1 PLK2 OCRL BDKRB2 GOLGA4 FRY JAG1 GCLC ZFP3 ABHD13 PM20D2 SOCS2 RNF19B DNAJB13 MXI1 PCDH7 CTSL DPT PCSK1 SOCS3 MXRA5 MAFF KCNA1 CMKLR2 LUM RASD1 HIPK3 TRIM9 HDAC5 RCC1L NPSR1 EDEM2 MALT1 MGAT4A TBPL1 RGS4 COL18A1 PRXL2A LRRTM4 SORBS1 RBM12B ST8SIA2 BCOR GPC4 GPX3 MID2 MAP1B VSIG10L IGFBP5 KBTBD11 ZDHHC2 FBLN5 LMO7 FABP5 LYPD5 TSPAN9 C1QA CUL9 ACSS1 VCAN TFAP2A TEAD4 TBX2 ZNF518A STOM F5 HNRNPH3 ADAMTS4 TP53INP2 NEURL1 CEP350 CSNK1G3 CADM1 SMIM15 MFAP3L IL1A TRAF5 ZNF516 FRZB FOXF2 TBX3 PFKFB3 IGF2R WIPF1 SHANK1 CHAF1A GTSE1 ACKR3 NR4A2 PCP4L1 HMGB2 PRLR KIF1B SKA1 KNL1 RCAN1 PLCD1 KCTD6 PIP4K2B DDX59 SCML1 ZIC2 SOX9 ZNF667 COL6A3 ACACB DTNBP1 FAM78B PTTG1IP CACNA2D2 CNOT9 AKAP13 RBBP6 TMEM86A RIF1 DAXX FGF5 HDC ALPK2 VLDLR PDP1 GABRP LVRN CYP1A1 LMNB1 RTKN2 CAB39L TSHZ3 TXNIP RND1 OMA1 ZNF175 GPRIN3 INTS8 AP5Z1 TGFB3 PPP4R3A MAP3K8 CASQ2 CEMIP CFAP299 EVA1C KLF6 DRGX PJA1 FIBIN PDGFRA DDIT4L BCL2L2 SLC5A3 SLC6A4 ANXA2R CIPC PGAP6 SOX4 TCF4 DRAM1 ADM MYOM1 GATA3 GREM1 LMO2 CACFD1 MASP1 CCDC80 FOXO3 ZNF106 EDC3 ST8SIA4 BLVRB PTGS1 SRF SNX5 GPRC5C CD24 ANTKMT FLNC WIPI2 SLC38A1 DPY19L4 SQLE GALNT15 SORD RASSF2 FHL1 ABCB1 NXT1 GADD45G TFPI IL17D ZMIZ1 OSBPL6 NGEF TPRG1 NR3C1 OR51E1 GRIP2 SASH1 DDT P4HA3 SLC29A1 AXIN1 BICDL2 AJUBA ZFR NHS GDAP1 TMEM38A NR2F1 TDRD7 ARSJ SPRY4 ALDH1A2 FBXO32
